Paper: PMC12052762 (part 2 of 2)
Gene lists read by software from the paper's tables and supplementary files (Rummagene). Names were converted to human gene symbols, whatever the organism studied; row order is not kept.

Column: Table2.xlsx-Table_S10-Table_S10_The_differential_expressed_genes_DEGs_between_high-_and_low-PMG_score_groups_in_single-cell_transcriptome
Genes (878): RPL9, SIVA1, CAV2, ADI1, TM4SF4, GIMAP7, C6, SDHD, GALE, H4C3, DDX17, MT1M, CD160, JUND, HDGF, MTCH2, CLDN1, AKNA, CTSL, UBC, ANXA10, EEF1A1, MT-CO1, PYHIN1, SDS, C2, MBNL1, LCP2, RPS6, HLA-E, AGMO, FTH1, HLA-C, TMEM106C, C4BPA, TMEM14A, IGFBP1, UBE2T, TXN, SKAP1, RPLP2, CD96, PSMD4, CYP2D7, AGT, GRHPR, PPIB, STK4, NFKBIZ, HLA-A, SYNE2, PTMS, ACAA2, SP110, ARG1, FBP1, ANKRD36C, PTP4A1, RPL36, AKR1A1, ADH5, ERRFI1, LDHA, CST7, ANKRD44, STAT4, CP, ADM, SERPINF2, SUCLG1, SERPINA7, GTF2H5, TNF, ACAP1, CAV1, PCBD1, SH2D2A, SLC38A4, TIMM8B, GSN, TLCD4, REEP6, GSTA1, MPC1, XAF1, DUSP1, CYP2A7, UQCRQ, RHEB, MPC2, SLC38A1, NR4A2, ARHGAP9, RPL19, CD8A, CDKN2A, ADH6, C1QB, PON2, PPP1R2, FOSB, PTPRC, GOT1, TMEM45A, CD9, CYP27A1, APOB, SERPIND1, SYNE1, ZFP36, GPX3, ZBTB38, STOML2, CHD2, BHMT, CD2, TGFBI, GAPDH, C8G, TAF7, ITIH3, SLPI, KIF22, CTSW, PRDX2, ATP5F1C, S100A13, CD55, CKS1B, SERPINA10, HNMT, TRA2A, PRDM1, MT-CO2, KLRB1, ARID4B, MT1X, IRF1, BNIP3, SERTAD1, CLEC2B, S100A8, TSPYL2, SERPINA1, TTR, HPD, FGA, RBM39, MTTP, RAB13, AGXT, FGGY, FGB, PPIA, ROMO1, NCOR2, CENPW, ETS1, CYLD, ECHS1, TUBB, AKR1B10, ASGR2, EHHADH, COX7A2, ELF1, MGST2, DNAJB4, ITM2A, ATP5PD, CYP3A5, SNRPG, SLC67A1, SLC25A5, CXCL12, TYMS, PSMB5, CPB2, NR0B2, OGA, TMT1B, DTYMK, FIS1, BTG1, TCEA3, CPS1, PRKCH, TMT1A, COXFA4, ACOT13, GSTO1, PIPOX, APOE, APOA1, PLPP1, INSIG1, HSPA6, HSD11B1, CMBL, RANBP1, CD52, ALCAM, COX7B, FYB1, CLEC2D, BLVRB, RIPOR2, SLC10A1, SLC2A2, PERP, CAPG, CD151, LECT2, IER2, HMGCS2, TAGAP, H1-0, NDUFB10, CYP2D6, MCM7, RPL12, CDKN3, MACF1, HSD17B2, GBP5, LYAR, CES2, DDT, F13B, BAAT, SULT2A1, NME1, TIGIT, TNFRSF12A, ZFP36L2, TK1, PTPN22, MDK, HACD3, NPW, CD3E, CENPX, RPL34, IFITM3, RUNX3, MT2A, GNMT, GGCX, PNISR, ANGPTL3, TF, SF3B1, NUPR1, NDUFB6, CFHR1, AHSG, F12, ORM1, RPS23, C1orf115, HSPA1B, RPS20, CXCL3, ATP5MK, RIDA, MPST, RAN, GIMAP4, TMBIM6, CFHR5, SERPING1, HP, PRG4, RPL18, PMAIP1, SERPINA5, DUT, HAAO, YTHDC1, CFP, MYBL1, CYP2E1, DNMT1, PTGER4, SDHB, CCL5, CD48, HGD, AKR1C3, RPS3A, ANKRD12, CYP2C18, PAH, UGT2B7, PTTG1, CCL3, PRRC2C, CRTAM, HAL, SIGMAR1, HLA-F, RPL24, FDPS, PCLAF, C8A, MT1F, FABP1, HIGD1A, GNLY, P4HB, DDX24, TSC22D3, CERS2, SH3KBP1, IL16, ALDH2, MRC1, IKZF1, ACAT1, BPHL, VTN, C12orf57, SMC4, SCP2, UGT2B4, AMBP, JCHAIN, FCGR3A, GHR, RPS25, NDUFB1, WIPF1, RPL38, GZMK, PSMD8, AURKAIP1, MRPS21, AIG1, LILRB5, CCNL1, ADGRE5, CD3G, APOH, CYTIP, TOP2A, H3-3B, PDIA6, TMED10, ANAPC11, DHCR24, GPX2, HRG, NDUFC1, TMEM176A, NDUFB3, TUBA1B, CLU, VDAC1, CSTB, LSR, TC2N, SNRPD1, RABGAP1L, KRT8, ERN1, SLA, HSD17B13, CDK1, ITGAL, AKR1C1, TXNIP, ACSM2B, TIMM10, FKBP2, LBH, NDUFB2, DUSP23, C5, H2AZ2, PRDX5, CD44, MT-ND4L, MT1B, FNBP1, ECI1, SARAF, CALD1, CCL16, DNAJB1, SLCO1B1, HMOX1, AREG, KMT2A, HPN, MT-CYB, APOM, RPL30, GOLT1A, RPL37, RBP5, ADH1A, HEBP2, APOA5, RPS4X, CD7, RPS16, ASS1, APOA2, RBM25, HSPA8, C8B, TPT1, ETFA, BANF1, LY6E, SERPINA4, PCNA, PNRC1, PLAAT4, ETFB, RORA, SEM1, RPA3, GMNN, CDO1, CAT, PIM2, LBP, GC, CYP4A11, MT1G, KMT2C, CXCR4, NFKBIA, SLFN5, ECI2, COX6A1, TPX2, TRAF3IP3, RPS8, DGKD, NUCKS1, FGG, ASPM, MGST3, CDKN1B, FCMR, RPL26, CYP2C9, DNAJA1, PKM, MGP, MARCO, NIPSNAP1, MRPL51, RNF213, CRHBP, ADH4, IPCEF1, SAMD9, HJV, H2AZ1, BTG2, RPS11, ALDH1A1, NUDT5, KNG1, ARAP2, EEF1B2, SERPINA6, APCS, TPI1, NDUFC2, NR4A1, ITIH2, CD247, GNG5, ACADSB, KLRF1, LTB, EBP, HSP90AB1, EVI2B, KMT2E, RAC2, CADM1, RPL27A, ITSN2, BRD2, QPRT, GALK1, CMC1, RPS29, MYCBP2, DCXR, GZMH, SNRPE, BOD1L1, SPINK1, CNOT6L, BCL2A1, EMP2, IQGAP1, CD53, CLK1, SERPINA11, CFLAR, ECH1, DEPP1, COA3, PIP4K2A, PGLYRP2, STK17B, CAMK2N1, CCL4, PLG, CSF3R, UGT2B15, EIF4A2, GZMM, IL2RB, FYN, KLF2, GGH, PLAC8, PDIA4, F2, PPP1R15A, SYTL2, HINT1, A1CF, JUNB, PIK3IP1, NAT8, MRPL40, RESF1, EPHX1, SRRM2, ZNHIT1, PON3, SHMT1, NDUFA12, CISD3, SDF2L1, AKAP9, EFNA1, RPS12, ANGPTL4, H1-2, HLA-DRB5, CYCS, RPS10, DDX6, XCL2, PGRMC1, RPL13A, JUN, CBR1, TNFAIP3, FMO5, IKZF3, DUSP2, LYST, CYC1, UBE2C, HSPA1A, PDE4B, FH, MT-ATP6, GPR171, AKR1C4, MET, RSRP1, SERPINF1, SERPINC1, GAMT, FAH, PIK3R1, AKAP13, ENTPD5, RPL39, KHK, MASP2, UPB1, STMN1, COX5A, ANG, AZGP1, SLC30A1, CXCL8, N4BP2L2, F5, ALB, CYB5A, TCF25, CARHSP1, RNASE1, FCN3, CIAO2B, CD79A, SDC1, SOCS1, TRIM22, SRP9, ARHGAP25, PRDX1, APOF, SLC38A3, MZB1, RPL28, DNASE1L3, RPS21, PXMP2, FOS, TDO2, NDUFAB1, ACSL4, UGP2, SON, C1R, RPL35A, COX5B, FCRL6, CD69, FN1, ANGPTL8, HSH2D, JAK1, SMLR1, ODF2L, LGALS1, LYVE1, SH2D1A, C3, TST, MT1H, ALDOB, AKR1C2, ORM2, LAMTOR2, SPTSSA, CYP2J2, CFHR3, IGFBP2, ACSM2A, PON1, RHOH, RBP4, RPSA, UTRN, CTSH, ADH1C, GPR65, PSMB3, ITM2C, CENPF, MRPL55, BIRC3, WSB1, SAA1, HLA-B, NR1H4, DDX3X, CES1, PRNP, RPL32, PLPP3, ITIH1, RARRES2, CRYZ, APOC3, RPL23A, GZMB, IL10RA, HPX, NKG7, ARL4C, RPL13, PCK1, CYP2C8, CIAO2A, PTGR1, C1S, GCHFR, RPS15A, ISG20, RPL14, ACAT2, CDC42SE2, CD5L, RPS28, FABP5, TFPI, VCAM1, YPEL5, ATOX1, SEC61B, ADH1B, IDH1, RPL11, CYP2A6, RPL21, MRPL41, SMC2, FUOM, HMGN2, MAF, KDELR2, MGST1, ASGR1, ALDH7A1, LIPA, DNPH1, IL7R, ATP5PF, LGALS3, SELENOP, ATRX, KRT18, PRDX6, GATM, MDH1, PRF1, LEAP2, SRSF7, UQCR10, LAMP2, AAK1, COX6C, HPR, GPSM3, ATP5MC3, TFR2, MRPL34, SYNRG, CXCR6, HOPX, CETP, AADAC, GJB1, ATP5MF, TNFAIP8, PPP1R16A, LSM4, BIN2, FTCD, SCCPDH, STK17A, TSTD1, ALDH6A1, A2M, TRA2B, SERPINE1, MYO1B, CD37, EVL, SOD1, RBL2, SLC27A2, C1QA, PEBP1, NUSAP1, LEPROTL1, IL2RG, AP2S1, NNMT, ARHGAP15, RGS1, EGR1, TM4SF5, OXNAD1, APOC1, RPL23, RPL37A, C4BPB, KLKB1, VAMP2, MKI67, PCK2, CCL4L2, ACMSD, S100A10, CFD, CD3D, ALOX5AP, LGALS4, LPAR6, GCC2, CFH, KLF6, COX8A, ALDH3A2, RPS27A, RPS27L, GPX4, SLC2A3, ANXA2, MT1E, SMCHD1, OFD1, CXCL2, PROC, RPL41, ID2, SRSF5, TMEM205, SDC2, SYTL3, BCHE, ATP5MC1, RPS27, H1-4, ATM, LRG1, PARP8, RGS2, CREBRF, FNBP4, ZBTB1, TM4SF1, HSP90AA1, SDC3, PRXL2A, BTN3A2, MZT2B, CNIH1, PRDX3, SEPHS2, IFITM2, G6PC1, VPS13C, GPNMB, HAO1, ARGLU1, GLRX5, HINT2, LSM5, F2R, DDX5, GZMA, MAT1A, RPS3, RPS19, XCL1, DBI, MSMO1, RPL27, HMGB2, PROS1, MRPS33, FGL1, MCFD2, CELF2, BHMT2, VPS29, ENO1, PHYH, MT1A, HSD17B6, NDUFA6, ATF7IP, SPP1, SRGN, HMGB3, CENPU, TMEM97, TAT, CYSTM1, HSPH1, CHCHD10, PDCD4, OCIAD2, RPL3, IFNG, HCST, KLRD1, TMPO, TMEM176B

Column: Table2.xlsx-Table_S11-Table_S11_Genes_in_the_turquoise_module_of_the_WGCNA_analysis
Genes (237): NAT8, SERPINA10, ANGPTL8, APOA2, CMBL, ALDH2, SLC2A2, RBP4, CES2, PAH, ITIH2, PEBP1, RIDA, ASGR2, C4BPA, TCEA3, GC, F5, PLG, SERPING1, HPN, MAT1A, TMEM176B, GRHPR, BAAT, AGXT, SERPINA6, NR0B2, CFHR5, SERPIND1, GATM, ANXA10, CYP4A11, CFHR1, HPX, GOLT1A, ADH1A, HPD, MSMO1, ORM1, ASS1, FGL1, CYP2C18, UGT2B4, MGST1, FAH, PGLYRP2, ALDH3A2, MASP2, SDS, QPRT, VTN, SLC38A3, ENTPD5, ADH1B, UGT2B7, FBP1, SELENOP, ACOT13, AIG1, NR1H4, SERPINA7, BPHL, UGT2B15, F12, NIPSNAP1, FABP1, HMGCS2, APOB, C4BPB, APOF, LEAP2, PON3, C8G, ACAA2, PTGR1, RARRES2, ADH6, SERPINA4, IGFBP2, APCS, CDO1, F2, MTTP, CYP2A6, TMEM176A, C8B, PHYH, C6, AKR1C4, HAAO, EHHADH, CYB5A, CPB2, CFHR3, CAT, TM4SF5, AGT, ACADSB, CPS1, CES1, MGST2, PCK1, CCL16, FGA, HGD, PCK2, LECT2, HSD17B6, ALDH6A1, SERPINA11, CFH, KHK, APOA1, ACMSD, KLKB1, CYP3A5, C3, FMO5, INSIG1, ACSM2B, ETFA, APOH, ALDOB, CYP2D6, ASGR1, CYP2C9, ALDH1A1, FGG, HAO1, LRG1, GSTA1, UPB1, GAMT, ADH4, APOC1, TF, ITIH1, AADAC, PXMP2, REEP6, CYP2A7, PON1, TM4SF4, SLC27A2, GGCX, ECI2, PRDX3, C1R, ORM2, HPR, C2, SAA1, CLU, GGH, APOE, CYP2J2, C1orf115, F13B, AMBP, SLCO1B1, TMT1B, HSD17B13, SERPINF1, ALDH7A1, SDC1, C1S, KNG1, SERPINC1, SMLR1, ALB, SERPINA5, ACSM2A, CYP2C8, ARG1, ACAT1, SLC38A4, TFR2, GNMT, DHCR24, HRG, ACAT2, TTR, ANGPTL3, TAT, SERPINF2, C8A, HNMT, APOA5, RBP5, AZGP1, HP, FTCD, ADI1, CBR1, BHMT2, BHMT, FGGY, BCHE, SDC2, PROS1, HSD11B1, SULT2A1, APOC3, APOM, ANG, IGFBP1, PIPOX, FUOM, ADH1C, ADH5, BNIP3, G6PC1, PGRMC1, SIGMAR1, CYP27A1, TFPI, SOD1, FH, TST, A1CF, SLC10A1, GJB1, FGB, SEPHS2, SCCPDH, ITIH3, CADM1, PROC, C5, ECHS1, EPHX1, SERPINA1, AGMO, AHSG, DCXR, TMT1A

Column: Table2.xlsx-Table_S12-Table_S12_The_differential_expressed_genes_DEGs_between_high-_and_low-PMG_score_groups_in_TCGA_cohort
Genes (1188): REEP6, KLF15, SYT7, KRT80, ANKS4B, ADRB1, CTH, DQX1, PMEPA1, UPP2, TMOD1, SOX4, ZNF468, GCKR, ELOVL7, CHAD, C6, ACOX2, RIPPLY1, OR12D2, IDO2, AKR1D1, PLXNA1, SLC25A47, HPGD, AMDHD1, SLC6A8, GJA3, KCNJ4, LAMP5, MMP11, ABCB11, ABCC11, PBLD, MAPK4, PAPPA2, FOLR1, SPRYD4, BAAT, SLC9C2, PITX2, SORCS1, FOXN4, SYT8, MASP2, LINGO4, IGF2, SEC14L2, CBS, ZIC5, SAA2, NRG3, F7, SULT1A1, NAGS, TM6SF2, MTTP, CCDC38, SLC25A48, CYP2A6, SLC38A1, ETV4, FAM171A2, MBL2, INSIG1, HAAO, MFAP3L, CES4A, EPHA6, ASPNAT, NCAN, ITGA2, PKM, PTHLH, MDFI, SLC51A, SLC51B, UGT2B15, PALM3, CRYAA, SVOP, MEP1A, COL9A2, UGT3A1, ACAN, ABCB4, LOXL4, PCDHB2, AASS, SPATA46, GALNT5, GAL3ST1, SLC16A2, ESRP1, BMF, ERFL, IGDCC3, KRT23, CADPS, IL27, DLX2, FOLH1, NNMT, SOX11, ZC3HAV1L, C8B, EHHADH, MYEF2, FBXO2, MIXL1, ZBTB16, TMEM51, CYP3A43, IL1RN, PIPOX, ABCA9, GALP, DHODH, SPP1, CYP2C8, IAPP, ADH1C, PLA2G2A, APCS, ZNF714, FABP4, C3orf52, AFM, CXCL5, DMKN, PTCHD4, MYRIP, CGNL1, LGALS4, CLXN, CCDC158, HPD, OTC, GYS2, CLTRN, PKLR, PZP, SMIM32, ENO2, DZIP1L, SULT1C2, LMX1B, SLC28A1, RETREG1, AGXT, PLCH2, BTNL9, SORD, FMO4, FMNL2, OXER1, SLC17A1, MOGAT2, KCND3, TMEM82, SERPINA4, SPHK1, CYP4A11, TFR2, SERPINC1, CDH23, SLC26A9, RTP3, MOV10L1, FCAMR, TNFAIP6, APOC1, CNTN3, LYZ, LAMA1, GLS2, GNAT1, MTHFS, BCAS1, AKR1C8, TMEM220, FHOD3, SRD5A2, RGN, GPR88, SHD, UPB1, NRCAM, UGT1A10, PHGR1, SULT1E1, CRYM, TRPC5, ANO9, ACADL, CCDC177, SEL1L3, PPP2R2C, AGXT2, OCA2, BCHE, NWD2, CBLN1, NKX3-2, TREH, ZNF488, FAM9B, DIRAS3, VIPR1, PPM1E, LYPD6B, PRODH2, TMEM92, HDC, HOXA13, DLX4, IGFBP1, SLC7A10, ADH7, GUCA2A, TERB2, ADGRG7, CEP55, MCHR1, PAH, TECTB, FERMT1, RBP4, MYO3A, CFTR, CYP2C19, GPT, GLYATL3, ANGPTL3, FXYD1, USP2, KIF5A, B3GNT3, ACSM2A, CYP26B1, CCL25, ACSL1, CCL15, SRC, TLCD4, KRT19, MEP1B, UGT2B10, HUNK, DNAH11, ADRB2, CYP4F12, ITIH3, SAXO4, TMDD1, CYP7A1, SLC17A4, SULT1B1, MOGAT3, KCNJ16, TPPP2, LRCOL1, SYT13, CD14, CLDN18, LIN28B, MAP3K5, SLC38A4, MLIP, SLC39A5, ACVR1C, CYP1A1, RNASE4, SALL4, HGFAC, KNG1, LCAT, EPS8L1, KISS1R, SHBG, SNX31, BCO2, MNX1, TMEM132A, LYPD6, ETNK2, CXCL2, AADAC, SULT2A1, GDF10, LRRC36, TPBG, IGF1, CYBA, TTBK1, PGC, NOL4, NKAIN3, FMO3, SLC29A4, PNMA8A, CDO1, MCOLN3, CST1, ARG1, RELN, ITGB8, NRXN3, APOA1, CCDC187, LGR5, ABCB1, GASK1A, HRG, ARHGAP40, DLX6, CYP4A22, SERPIND1, THRSP, ASPG, TYRO3, FREM1, NTM, KIF26B, NUDT7, MT2A, SAA4, DEFB132, TCAP, DIRAS2, CDH17, FAM107A, ABAT, PXMP2, SLC4A3, CYP2C9, DEPDC7, SLC6A15, GOLGA7B, EPCAM, DCDC2, DDC, CPEB3, UPK3A, ASNS, GRIN2A, CYP11A1, GHR, FBP1, GREM2, QSOX1, ANXA13, HAO2, HAMP, PRAME, GRIK4, BHMT2, NAT8, XPNPEP2, FAM149A, FUOM, BEX2, STEAP1B, CEP126, ANLN, CPA6, USH2A, EVC2, CTXN1, KDM5D, SLC41A2, DNAH6, BHMT, NECAB2, FOXJ1, ABCC9, HAGH, ZNF385B, CFHR2, ZNF320, PCLO, ADH1A, C4BPA, PON3, ASXL3, CTNND2, CLDN14, TSKU, PON1, BLACAT1, ARID3A, CYP2C18, FER1L6, ZPLD1, CHST4, PLXNA3, GBP7, PPP1R14C, HMCN2, RNF125, CXorf66, SLC17A2, FOXQ1, ITIH4, PEBP4, GMNC, FGB, CAPN6, PPFIA4, KIAA2012, HEPACAM, FTCD, PRAP1, MME, TGFB2, PLPP2, KMO, POU2AF3, ANG, ASB4, SLC6A1, VLDLR, CNGA1, LRRC3, PRR15L, ARSF, INPP5J, SLC46A3, UBXN10, CCDC196, MT1M, DNMT3L, CFAP57, SLC13A5, PRAMEF33, CDHR5, CYP4Z1, ECM2, WNK3, CFHR1, GLOD5, ZIC2, ANO1, TEKT5, ANGPTL4, GCK, ADCY1, CWH43, IL20RA, SLCO1B1, SCTR, SLC2A12, SNAP25, ACSL4, TFF1, SRD5A1, LIPG, MST1, C11orf97, DPEP1, STX1B, ESR1, ZFY, SPTBN4, ROPN1B, HOGA1, GNAO1, ACSM1, CERS1, SLC6A6, HOXC13, SFRP5, MTHFD1, GDA, PPARGC1A, CYP4F3, ZNF280B, SYT9, VEPH1, CASKIN1, CLDN10, PDZK1IP1, SHMT1, DKK1, NKAIN1, TRPM1, UGT1A1, RPS4Y1, AQP4, SLC15A1, CNDP1, F12, GRIA3, A1BG, DGCR6, COX6A2, SERPINA11, ESYT3, EPHX2, HOXB9, EXPH5, SIM1, SLC25A34, ENPP7, TMEM100, SUSD3, SERPINA10, CPN1, PITX1, TPRG1, ABCA6, NPNT, MARCKSL1, LEPR, DMBT1, ADORA1, SLC7A1, C9, B4GALNT4, CPB2, EVC, TENM3, F11, SLC4A11, PRSS16, PRG2, MT1X, TTC39C, DNER, GCGR, AZGP1, GFRA1, G6PD, KCNH2, SLC2A2, ORM2, RASAL1, RAB26, MTCL1, SIM2, ESPN, CTHRC1, APOL5, TEX15, PPP1R9A, ARHGEF26, DIRAS1, PAPLN, HOXC10, TTPA, CA2, ACOT6, ACKR1, SPACA7, KRTAP5-6, SOX9, INAVA, CYP17A1, GLP1R, DCAF4L2, MINAR1, EFNA5, TTYH1, POSTN, TRO, FOXO6, ENPEP, KLHDC8A, CXCL1, CES5A, GDNF, GCDH, PLG, PLEKHB1, SLC17A3, APOA2, ABCG2, RHOV, PCSK1N, SLC25A15, LPA, MATN3, TFF2, BCL11A, CREG2, RHCE, SYBU, HOXB13, AFP, OSGIN1, CES1, EGLN3, ST6GALNAC5, DLG2, APBA1, TRIM71, GLYATL1, CA9, PCYT1B, C1orf116, MOGAT1, MUC5B, DAGLA, PRR18, CES3, BCL2L10, HSD17B6, ADORA2B, ANGPTL6, LDHD, PNCK, ADH6, CD24, RHOBTB1, UTY, PLGLB1, SERPINE2, GPT2, SEC14L3, GSTA1, SELENBP1, DIO1, INHBC, EIF5A2, ACSM3, LHX3, TBX15, TMED3, FGGY, IGFBP2, GJC3, ITIH1, CYP19A1, FXYD2, HMX3, PCK1, ALPL, TDO2, FKBP10, LEAP2, CDS1, AGMO, HMGA2, SSTR5, TESC, IGDCC4, PPP1R1A, MISP, UGT1A9, XDH, CYP4F2, NR1I3, ACSM2B, SLC22A1, KLHL32, LRRC1, LINGO1, SAA1, CRACD, ETNPPL, TBX10, ERVMER34-1, VNN1, ZNF391, TDRD5, MAT1A, DMGDH, STRA6, KLHL38, LHFPL3, CHRNA4, GUCA2B, ZNF711, MGAM2, ASPA, EIF1AY, LEF1, C8A, OCIAD2, NLRP6, ADRA1A, PRODH, ENTPD8, IZUMO4, CEACAM7, ZNF28, BMERB1, GCHFR, PEMT, F2, DBN1, APOM, APOF, TFAP2A, ZNF541, STIMATE, TMPRSS3, PSAPL1, ROBO1, ANXA10, FGG, IGFALS, CD300LG, HPX, USH1C, KIAA1549L, LRRC2, PRKAA2, SULT1A2, AVPR1A, MPDZ, OASL, PLIN5, CPS1, DSG1, GSTZ1, OBSCN, HSD17B13, SLC22A25, CA5A, FOXF2, CYP2A7, SLC6A19, APOC2, NKPD1, G6PC1, PAQR5, PAGE4, ACY3, FDCSP, RAP1GAP2, ALDOB, MMP1, DPF3, WNT5B, HOXA10, PLEKHG4, BMP7, IGF2BP2, ASIP, FYB2, GATD3, SALL2, ID1, HSPB9, SLC22A7, MASP1, TMPRSS6, PDE9A, ASCL1, TDRD15, SEC16B, DRD1, SLC47A1, WNT7B, OLR1, GPR17, GSTA2, DEPDC1B, KCNE1, GNMT, ERP27, HORMAD2, MAP7D2, PKIA, CA4, SP8, AKR7A3, SLC6A14, DPP10, HMGCS2, MMP9, ABCC6, CAMK2B, ANKRD35, CYP2B6, TSLP, ZNF239, NTS, KLKB1, GAD1, IQSEC3, NSUN7, PRAMEF4, GLYAT, DHRS1, MAPK13, TGFBR3L, CHGB, HSD3B1, CLEC2L, ORM1, PRSS22, ACOT4, PEX11G, SLC23A3, GULP1, F13B, MFSD2A, STK39, ABCG8, AGR2, ALDH2, ADRA2C, SLPI, CYP39A1, ARNT2, CDA, WIF1, TEAD2, INHA, CTCFL, SACK1A, ACKR5, SLC22A10, PRAMEF10, HSD3B2, DPYS, FHDC1, ADH1B, TRIM17, AR, CDCP1, ZDHHC19, SARDH, SLC7A11, CPN2, SLC1A2, LYPD1, DHRS4L2, CYP26A1, LGSN, ARFGEF3, KCNJ8, SLC22A2, RANBP3L, SLC38A3, FABP1, FRAS1, POF1B, ACSS3, PRAMEF15, IGF2BP3, ACOT1, OTOG, RBP7, PYCR1, ADGRF4, SERTM2, DNM1, A4GNT, CYP2A13, CYP4F11, SEMA3C, CLEC3B, ZG16, BTBD16, SLC22A12, CREB3L3, AQP8, USP9Y, NCK2, LECT2, DHRS4, DLK1, DDX3Y, RXRG, ADHFE1, SLC34A1, FCN2, TAT, SAPCD2, SCUBE1, COQ10A, NLRP11, NPTX1, MT1G, AQP9, ACSM5, SLC28A3, SLC6A12, PIK3C2G, ALDH1L1, SPP2, IBSP, GLRX, CYP1A2, ITIH5, COPZ2, ACKR2, ADAMTS17, FGA, UROC1, ATP8A2, ZNF813, BICC1, GPLD1, HS6ST2, TMSB4Y, GLT1D1, C1QL4, ADRA1B, STEAP3, PLGLB2, CPNE6, UCHL1, MPPED1, UGT1A3, GSTM1, SLC27A2, RCOR2, LIF, PRG4, TTC39A, AVPR2, NR1I2, C6orf132, PEG3, B4GALNT3, AKR1C4, VTCN1, SLC10A1, FGF21, MGST1, CCL16, CACNG4, HP, SYNGR3, CPED1, IYD, FAM3B, ITPR3, SYT17, SOCS2, ACMSD, CYP3A7, PROM1, SLC25A18, SLCO2B1, DNASE1L3, NTN1, ACOT12, CLCN1, MROH7, FITM1, CRHBP, IGFBPL1, RDH5, REN, FA2H, VIL1, MMP7, CUX2, SPIB, HSD11B1, CP, TGM3, SLC34A2, RIDA, TTR, PIMREG, GLYCTK, PLA2G12B, NUGGC, TNFSF15, GADD45A, DDX53, MROH2A, COL1A1, ANKRD24, PCK2, BAMBI, ROR1, NANOS1, ECHDC3, TRNP1, HAO1, WNK2, MFAP2, EVPL, SERPINA7, KCNF1, PI3, FETUB, NRG1, PDX1, ZNF525, ASIC1, SINHCAF, AHSG, STK33, EPHB2, EPS8L3, DDR1, VCAN, SEC14L6, RHCG, COL11A1, IGSF23, DAB1, IFI27, CYP2D6, PEG10, PFKFB3, UGT2B17, PRAMEF2, ACACB, NAT2, RCL1, MMP10, SSTR3, FNDC5, ACBD4, MT1E, CTNNA3, NUDT11, HPR, APOA5, HTR2A, FZD7, ACE2, TRIM55, ABCG5, EPHB3, TM7SF2, RDH16, RBP5, NFE2L3, UGT2B7, KCNB1, TMSB10, IGF2BP1, ANGPTL1, PGLYRP2, RASSF9, CA14, CFHR5, GALNT15, XAGE3, SEMA3E, TGFA, NRAP, PTK7, MACC1, ENHO, CYP8B1, CFHR4, NT5DC2, TBX4, CYP3A4, CYB5A, GJB6, MTARC1, SERPINA6, STEAP4, SLITRK3, ARID3C, PDK4, ZMYND12, UGT2B4, SCRN1, PIGR, IQCN, HGD, PCP4L1, MAB21L3, GLTPD2, MYBL2, PRSS8, SDSL, SPTSSB, APOC3, CXCL8, UGT8, IFNLR1, CMBL, KHK, ST3GAL6, CYP4F22, DMBX1, SLC2A9, BICDL2, RTL9, EFCAB12, RND1, ART4, SGPP2, C3orf85, SIX2, HOXC9, PKP3, ACP4, S100P, RAB17, CD5L, EVA1A, ADAM12, RTL4, UGT1A4, DSCAML1, CFHR3, NLRP14, MMP16, TIGD2, ARPP21, ALDH8A1, DRP2, DAO, SDS, GNG4, KDM8, NR0B1, AADAT, ZNF888, ADCY10, PLEKHG4B, B3GALT5, APOH, VANGL2, CDCA7, BBOX1, PPP4R4, SLC7A9, COL22A1, CYP4X1, HMGN5, CTSV, MYCN, GADD45G, SLC27A5, SLC1A1, CTSE, APCDD1, PTPRS, PFKFB1, GPR35, SPINT1, ALDH6A1, MYO16, TNNC2, GCH1, ZNF66, PHYHD1, SPDYC, ITLN2, ZNF648, MT1A, OPRPN, HAL, CACNB4, CLYBL, TNFRSF19, LRRN1, BDH1, OGDHL, F9, TRPM8, DCXR, CES2, SPX, LAMC2, CCL14, GPD1, CCR3, STARD5, ABCA8, TMC5, DGAT2, COL2A1, PLEKHH2, LAMC1, SLC7A2, TUBA4B, MMP12, ADH4, TTC36, RUNDC3B, FAM90A1, SPATA17, PROZ, GIPC2, ASPDH, CYP2J2, SLC30A3, SLC6A13, HJV, CECR2, TNFRSF21

Column: Table2.xlsx-Table_S13-Unnamed_1
Genes (53): SLC38A4, CYP2C9, ADH6, SLCO1B1, HPX, ACSM2B, CFHR1, CYP2D6, CYB5A, ALDH2, UGT2B15, ALDOB, UPB1, ANXA10, MASP2, BAAT, FGA, CDO1, MAT1A, APOA1, G6PC1, HAO1, RBP4, LECT2, C8B, CPS1, ADH1A, SULT2A1, KNG1, FGG, PCK1, TTR, EHHADH, SERPINA10, C8A, FBP1, SLC2A2, FGB, CPB2, TAT, HRG, ADH1C, CYP2C8, FTCD, F12, ITIH1, INSIG1, ADH1B, HMGCS2, PAH, PON1, C6, F13B

Column: Table2.xlsx-Table_S14-Table_S14_Coefficients_of_the_Lasso_Cox_regression
Genes (9): HMGCS2, CYP2C9, CFHR1, APOA1, G6PC1, CYP2D6, ADH1C, FGA, PON1
